Source: Rummagene, which extracts columns of genes from supplementary tables. Genes are given as human symbols even where the study used another organism, and not in the table's order.

Genes (1903): PECAM1 RBMS1 CDC42EP3 SLC24A4 KCNK6 MAPKAPK3 STMN1 RASGRP2 H1-10 TM6SF1 NRP2 HMGN3 ITGB2 BTG1 PRMT1 TREM2 PTGS1 CYBA SNRPB ATP6V0D1 MFSD1 ACSL1 SAMHD1 RRAS HLA-DPB1 PYCARD MCL1 SERPINA1 PEBP1 HLA-DQB1 SNRPD3 RASSF2 PTGS2 PDE4B RANBP2 NAPRT ATP5F1D FOLR2 PRNP IGF1 RPS6 YY1 PNPT1 NUDT14 OSTF1 PTPN2 CD1E PSMA2 MT2A BTF3 EIF3C UBE2D1 ETS2 TANK CNIH4 ZFAND6 RHOA TNFRSF14 LPAR6 TMEM134 BIRC6 IFITM2 PSMB1 SETX FLOT1 CCT8 AIF1 CKS2 PPP4R3A CCT5 AOAH GUK1 PTP4A2 U2SURP HADHA P2RX1 DEK LILRB4 MRPS6 NCF2 DCK NMNAT3 L2HGDH ERP29 PSAP LYPLAL1 RAB7A SERPINB9 UBE2D2 EIF4A2 BRK1 ARHGAP30 EPB41L3 LYL1 RBP7 RBX1 ACTR3 HINT1 KLF2 ITGAX PPP1CB FKBP1A HLA-DRB1 DDOST TMED5 COX6A1 ARID3A MYL12A LRRK2 COXFA4 DAZAP2 RPL8 TSC22D2 THBD CCL4L2 NUDT16 CEBPD AREG GAS7 RNASEK GIMAP4 LPIN2 RHOQ LACTB ERBIN TRIP12 YPEL3 PPP1R10 MTHFD1 PLAT NOP10 LMNA CHD1 ADSS2 FMNL1 MNDA PAG1 STX7 ACTB WDPCP WDR83OS TRIM38 HNRNPU CCL3 A2M UPP1 CCL8 UBL3 SSH2 CALR ZYX IFI44L CHD9 YWHAQ LSM7 RPL30 UBE2L6 PDCD6 LY6E VMP1 PIK3R1 CBL COX7C TBC1D15 LPP CD69 AHR KIAA0930 EIF6 UBE2L3 ADGRE2 TLR2 DMXL2 MTPN GRINA CSK GAPT MRPL54 VPS13C CMTM6 IFI6 EIF3F SF3B1 HMCN2 CUX1 HLA-DQA2 PALM2AKAP2 CLEC5A LRRFIP1 GOLGA4 COX5B MYL6 HLA-DMB PPM1F MYOF EIF4A1 STX6 SAMSN1 PLK3 APH1B DECR1 DNAJC21 SERPINB1 CSTA CXCL9 EEF1A1 CIRBP MAN2B1 CEP170 FCGR3A ATP1B1 ITGAM ATP5F1A EIF4EBP2 MTSS1 RPS13 CLDN1 MAN2A1 SYTL2 AXL G3BP2 UXT DNAJC15 GRK3 OTULINL LMO2 HSBP1 SORL1 PSMD8 CLIC1 FAM133B PRDX1 TPI1 NDUFB11 OXSR1 RRP12 CITED2 CASP7 OAS1 DNAJB6 LFNG GNB2 SLC25A39 MAFB FRMD4A TLE3 CCDC12 GLS HACD4 CFD RASSF3 NCKAP1L IRF7 SFT2D2 FYTTD1 MIS18BP1 LGALS3 ATP5MG SNX20 LSM4 GNB4 HMOX1 TSPAN14 SLIRP H2AZ2 TADA3 ARAP2 ANXA2 SAMD4B COX7A2 EEF1G OAZ2 SAMD9 NFAT5 GPX1 RASSF4 NR1H2 LIMS1 CREG1 LDHA ARPC2 NMI SLCO2B1 SERTAD1 PLD3 FXYD5 CEP350 SPG21 EML4 TNFSF12-TNFSF13 STX8 LDHB DAPP1 CSF2RB ZNF703 SLC2A6 CDC42 NPIPB5 IRAK3 RIOK3 ITGA4 LYSMD2 KDM5A IRF1 IL1B PNPLA8 IFNGR2 TIMM13 RPL23 RUFY3 SNF8 HSPE1 RPS16 PPP1CC SP3 IRF8 PARVG LCP1 ADA2 PTGES3 CSGALNACT2 CFAP54 DUSP2 ABCB11 SLC25A6 DPYSL2 RPL36 FTH1 SAMD9L SUPT4H1 HSP90AB1 PAK2 ANP32E RELT PCGF5 CYFIP2 CNPY2 NECAP2 FEM1A FNBP1 S100A11 CD68 TMEM123 CCT7 RNF19B NBPF14 ARHGAP24 RCC2 NFE2L2 PDLIM2 GBP4 PDIA3 RPL26 S100A6 SRSF9 DBI JTB TLR4 DDX17 PMVK H2AC19 ARRB2 IER2 SNRPE PNRC1 LITAF RNF213 RSRP1 TAX1BP1 PSMA7 RALB SNX17 CDK6 ARHGEF1 CCZ1 SELENOK RPL22L1 FPR1 TNFAIP3 PLAUR ACTR2 TYROBP ARHGAP18 U2AF1 RPL23A RPS19 MGST2 M6PR HNRNPR SAR1A UBXN1 RAB3B PMAIP1 ALCAM CLIP4 GHITM DNTTIP2 RPS25 VMA22 RXRA TGOLN2 DERL1 IL13RA1 UBE2B PLTP FIBP ATP6V0C ARL5A PHACTR1 CD4 CX3CR1 BLVRB EMP3 GMFG EPSTI1 GADD45B SLC16A7 ANP32B ARHGAP15 UNC93B1 CIB1 ATG3 SAP30 CD58 SNX10 RPL11 CCND3 RBM39 CD84 PPIB JMJD1C TPP1 LSM6 SRA1 MPC2 STK10 EGR2 CTSZ GSTO1 ATP6V0E1 FBXL5 TXNL4A USF2 RPS24 NFIL3 RPS29 UQCRFS1 RGS1 LIMD2 SRM DDIT4 TAP1 NIN MZT2B RGS2 VDAC1 ARMCX3 UBA52 TUG1 TMEM176B RPL10A RPL13A RAB32 FYB1 NABP1 BANF1 CLEC2B COX6C CD300E BRI3 SEC11A AIP JAK2 NDUFB9 ATP6V1F FRMD4B CTSA GSTP1 EEF2 SKIL KCNMB1 B2M LUC7L3 NFKBID MAFF STX11 HAVCR2 S1PR4 FKBP2 TFEC ST3GAL5 CLTC RAB8A FOSB TMEM59 NUP214 BID HLA-F BIN2 IQGAP1 SYAP1 CD36 NAP1L1 CD300A FGR NECTIN2 BLOC1S2 GNAS CXCL2 ZNF605 GATD1 MGAT1 TRNAU1AP FBXO48 EP300 SOD1 HEXA PSMB3 ABHD5 STAG2 APEX1 SAT1 LNPEP PKM C2CD3 SLC15A3 PLAC8 COPA CALM2 BTK METRNL RAB9A CFL1 HNRNPK ARL6IP1 WSB1 PRCP DGUOK DSTN CD40 ORAI2 TMEM167A ARL4A MAP1LC3B SEMA3E DAZAP1 TESC PSMB9 PET100 DSE RPL13 SULF2 TIMP2 CTSS ARL5B CD47 SNN PDE6A HLA-DOA DICER1 XRCC5 TNFSF13B POMP NBPF9 CD79B TLN1 ARID1A H2AC18 GGTA1 CERT1 PLAU CLNS1A ATOX1 LY96 MEF2C ACOT9 SPG11 MDM4 NR4A3 MPC1 SF1 TSC2 ERICH1 RPS21 IDO1 RNASE1 ORC4 PTMA TNFSF12 PLAGL2 LAIR1 ZNHIT1 ABHD12 TBC1D8B PKIB REV3L KDM6B TUBB PSTPIP2 ITPR2 DNASE2 RPL3 EIF4A3 HK1 MRPL20 LAMTOR5 RHOB IGSF6 IER5 TRAPPC1 SYPL1 GRN HMGB1 LILRB3 CORO1A FCGRT C1QC VIM BEX4 NCF1 RHEB KTN1 XRCC6 CASP4 CD59 CCL3L1 GPSM3 ALDH2 PLXDC2 STAT1 PDCL3 ATF5 HCLS1 EZR SLC4A7 MRC1 MOB1B KLF6 PPP1CA SRI MRPL13 BCLAF1 GABARAPL2 ACSL6 PRMT9 ELF2 NDUFS7 OSBPL8 EMB NOTCH2 OAZ1 CD53 RAB1A CD99 COX7B GRB2 ASGR1 ZNF526 CELF2 ACSL4 LAMTOR4 KYNU ANKRD12 C1QA RPL41 APMAP ANXA5 GNA13 PRKDC RPS17 RPS27 MANF NDUFB1 CLTB TAMALIN SDCBP RPS12 BLOC1S1 MZT2A CCNH MIEN1 TMEM50A INSIG1 RAB11FIP1 TUFM UTRN CLK1 NR4A2 RPS8 PSENEN TNFSF10 ANKH HERPUD1 RPL37 NME1-NME2 GLRX PLEK TPT1 SLC11A1 CCM2 HNRNPH1 MACF1 AP2A1 GPR34 KPNA5 CFLAR SELPLG RPLP2 MAP4 GYPC EIF1 LRRFIP2 CCL4 SEC14L1 GPBAR1 TXNIP TNIP1 USP53 TGIF1 LIPA MYD88 CDK2AP2 UVRAG GNG2 OST4 BCL2A1 JOSD1 RPS10-NUDT3 AP3S1 LILRA1 MBD2 MALT1 ZNF292 TRAPPC5 ASAH1 P2RX7 CDC42SE2 SRC DDX39A ABRACL RPL28 ICAM1 RER1 EIF4G1 NAA38 RABGAP1L JUNB STK38L CARF CELF1 NACA CXCL8 ZNF431 SMIM26 CDKN1B RAC2 IL18 MDH2 MOB1A SNX2 LGALS9 HSPD1 TRAF3IP3 HLA-C KRT10 LAT2 TCF7L2 SINHCAF ZFYVE16 YME1L1 GCA CAPZA2 SRSF5 CDC42EP2 IFNGR1 BACH1 SERF2 GNAQ TMEM170B DUSP1 S100A9 ATP5MK ZFP36 PPA1 RASSF5 SERPINB6 SCAMP2 PRR13 EIF3G FGL2 IL1RN P4HB NDUFA7 UBE2J1 CSF2RA VEGFB MS4A6A FCGR2B LRRC58 CBX6 NPC2 ATP5MJ DNAJB1 POLR1D ENTPD1 RELB MAP2K3 SASH1 ANKRD44 STRAP HEXB MYADM WASF2 APOE GABARAPL1 SELL HLA-E RALY PTGER4 LILRA2 BHLHE41 ACAP2 BTF3L4 WNK1 YBX1 NBPF10 SLC31A2 RNF149 CYP1B1 OGFRL1 LYST CORO1B GGPS1 MOB3A CXCL16 FAM32A GNS ATP6V1A VOPP1 BAZ2B RNF144B DCTN3 RPL34 TMEM147 ABL2 TTC19 FAU CD300LF ADAM10 BRD2 CAPN2 ARHGAP4 PEA15 RPS3A PKN1 SH3BP1 ZBTB7A HLA-DMA SECTM1 BMP2K RTN3 TRA2B ZNG1A CYB561A3 CD81 FOS H2AZ1 ITSN2 UBE2Z TOR3A SET KHDRBS1 IFI16 CAPNS1 TREM1 SLC25A37 RPLP0 AGTRAP S100A8 REEP5 SIK1 COTL1 HGSNAT SERINC3 CDKN1C GNAI2 DDX3X RGPD5 ATP5MC2 PDCD6IP PCF11 KRAS RPL15 RIPK2 ALOX5AP NBN GRK6 TBXAS1 GABBR1 SLC2A3 NDUFB7 TRIM22 PSMB10 BLVRA NUCKS1 S100A12 TUBA1C LTB RPL32 MRFAP1 COX17 CAPG AKAP9 RHOC PABPC1 UBB HSPA4L SAP18 FERMT3 CD164 RARA PIM3 ZFP36L2 SPI1 CREM CPVL SERP1 TMED10 CDK2AP1 PAK1 AP2S1 DRAM1 ACADVL NFKBIA EGR3 FLNA JUN GLUL F8A1 PARP14 NDUFA1 TLE5 USP15 ICAM2 CD63 CLEC4E HSP90B1 FAM228B PHF20L1 ITM2B SH3BP2 UBC PTPRC ARPC5 SPOP UNC119 CD37 SMDT1 TNFRSF1B APOBEC3A NUB1 HNRNPC S100A4 RACK1 OSTC GSPT1 JPT1 CDC27 DRAM2 DST ABI3 B3GNT5 SEC61G PABPC4 ZC3HAV1 PFKFB3 ATP5F1B VMO1 DOCK4 ABCF1 PCBP2 TKT DOCK10 PPP2R5C TNFAIP8 DYNC1H1 LST1 CCT6A SPPL2A HSD17B12 NHERF1 PTP4A3 CARD16 BCL2 ZNF791 LPGAT1 DUT WASHC4 ARPC1B ACO2 CALHM6 ATP5IF1 CHCHD10 LAPTM5 TMEM109 EIF3I GPCPD1 POGLUT1 PPM1G CYTIP PTMS NDUFA11 RPS23 HLA-A RNF141 CSRNP1 IQGAP2 ZNF331 LILRB1 CKLF GRSF1 GTF2I AGO2 FCN1 PIP4K2A XAF1 MIDN ETV3 SGK1 HMGN1 HLA-DQA1 ENO1 FUOM RPS6KA5 NDUFAB1 STAB1 TMPO SYTL1 RSL1D1 UBE2A VSIR ELMO1 APLP2 PSME2 EIF4G2 STX4 FCGR2A RBPJ PDLIM5 CXCL12 VASH1 USP3 PAPSS2 RASGEF1B SMCO4 BNIP3L NDUFA13 SNX6 FYN HCST MYO1G GBP2 SCAND1 CRIP1 NUCLEOLIN ADAM28 TMEM14C ZBTB1 CHMP1B ALDOA BAZ1A SKAP2 RYBP VAPA RPL27 PPM1K CCNL1 UBE2R2 STARD4 OTUD4 MYO9B HSPA5 ATP5ME SERINC1 PTPN1 PCMT1 ZNF267 RNPEP COX4I1 TRADD DSG3 FAM107B SNRPG IRS2 MARCO SLC38A2 CUTA MSR1 EEF1B2 BZW1 HSPA1B PLIN2 NPM1 MRPL14 WSB2 C5AR1 RGS10 SHTN1 RESF1 CHCHD2 RPL4 CHST15 MTDH SP110 PTEN ATP2B1 NAA20 APBB1IP GTF3C6 AK3 CYRIA SOCS3 HAGH ENG RAB10 RAN CYCS RPL21 HIGD1A SVBP STOM CNOT6L CFP ZNF207 UCP2 TGFBR1 IFI35 RNF41 DOK2 CDKN1A CSF1R VPS29 NDUFS6 MYO1F NBPF19 LGALS2 ARID5A PTBP3 RTRAF PTPRE CYTH4 NCOA4 FAM53C GAPDH PHB2 WIPF1 LILRB2 ANKRD36 GSN VAMP5 XIAP CHURC1 SYNGR2 ATF4 MAN1A1 ANKRD13D STK17A AP1S2 NCF4 RPN2 MYCBP2 CLEC10A ARF4 LYZ ECHDC2 CD163 NME2 POU2F2 SCLT1 POMGNT1 UQCRH TPGS1 RAB24 FCGR1A ERCC1 MRPL23 EVL RASAL2 ST13 LRP1 KDM2B ID2 ICAM3 MEF2A CD86 HEBP2 NEDD4 ATP9B JAK1 TCOF1 PLEKHO2 SF3B5 ZNFX1 PSME1 LRRC25 FUS RPS9 NDUFA12 GAS6 N4BP2L2 LSP1 OSM XBP1 TMEM9B HNRNPF PLXNC1 RPSA RBM3 BIRC3 CD52 LCP2 METTL9 SEPTIN7 TRPS1 CTSB APOBEC3C WDR1 STING1 DAB2 FOSL2 RNASET2 REL NINJ1 TCIRG1 MMP24OS TMED9 RCOR1 SPAG9 PLBD1 UQCRC1 RTN1 HLA-DRA SPCS3 ZFAND5 MAT2A TRMT112 FSCN1 RPL9 PPP1R15A NFE2L3 BNIP2 PFKL DBNDD2 BAX ARL6IP4 MYH9 TXNDC17 CCNI ARPC3 CD93 EIF3K EIF2AK2 FPR3 RPL35A ISG20 EIF3L RPS27L EIF4E2 HSPH1 SRGN SYNCRIP RAB5IF DIAPH1 CYLD ELAPOR1 H3-3A PTGES2 EIF4EBP1 IFITM1 PFDN5 TRIR PCBP1 HNRNPAB ISG15 PID1 EIF3M RPL36A SLC60A2 ATP5PB VSIG4 ARF6 HNRNPA2B1 RGS19 BUD31 SLC25A5 MRPS33 SRSF2 CXCR4 VEGFA CTNND1 IFITM3 MYL12B NFKB2 APPL1 SIDT2 SLC28A2 ZNF106 ATP6V1B2 VASP TBCB NR4A1 CEBPB SLC40A1 RSRC2 SLC43A2 EMILIN2 KMT2C CHST12 SFPQ PIK3AP1 MRPL33 CD44 RPS7 CALML4 CLEC4A RBM47 IFNAR2 TAP2 PIGN SLC16A3 STAT3 TMEM154 SH3KBP1 TAOK1 FBP1 SEPTIN6 TPM3 C3AR1 VPS35 CD302 WAS CDA TALDO1 SNX18 PSMB2 RPL31 MT1X GNAI3 B4GALT5 IL6ST CAMK1 EVI2A CAMK2D SIGLEC10 NFKB1 RHOG RPL37A PLEKHO1 CALM3 QKI IFI30 VCL ILF3 APOL6 HCK SMIM19 EIF4E MBNL1 RPL38 CTSL HNMT ATP6V1G1 WTAP CAMTA1 MX2 MAP3K1 OTUD1 BLOC1S6 TCF4 CTSH PARK7 ZFHX3 CAPZA1 HMGB2 GABARAP NDUFA5 IGFLR1 PLD4 EDEM1 CCNT1 KCTD12 HBEGF ATM LGMN TSPAN33 CIITA ARHGAP27 KRTCAP2 VCAN SBF2 HSPB1 NUP62 PPP1R14B TBC1D10C FOXP1 TYMP EFHD2 ACTG1 EIF1B H3-3B IVNS1ABP ADA PPIF NDUFC2 IRF2BP2 RUNX1 LYN RPS28 PPIA EIF3E NKTR MKNK1 FTL ARRB1 CDV3 IKZF1 AIG1 HES4 DNAJC7 RILPL2 PRELID1 UQCR11 SEPTIN9 ARHGDIB CAT MAPK1 AKR1A1 ATP13A3 MAF ME2 ZFP36L1 SRSF7 LPCAT2 LSM8 RUNX3 RPL18A SSR2 YBX3 FMN1 EPB41L2 SMC3 CXCL10 TMSB4X COMMD6 SMAP2 MICOS10 MS4A7 PURB APOC1 RPS3 DRAP1 NAAA RPS4X ISCU COX6B1 UQCRB LAMP3 GLIPR1 ZNF706 KPNB1 G3BP1 RIPOR2 TRIB1 CD1C HSP90AA1 RNH1 STARD7 ATP5F1E MACROH2A1 RAB31 CCNDBP1 RPS4Y1 SMAD2 SH3GLB1 STAT2 NDEL1 DHRS7 ETFB YWHAZ CTSC HSD17B11 RAP1B HMGN2 IL32 TGFBI ATF3 MCOLN1 LAP3 SNX5 RPL17 RPS10 CASP1 XRN2 CALCOCO2 STK17B GPR155 CUL1 SLAMF8 L1TD1 STMP1 P2RX4 SSNA1 ARF5 SCIMP STXBP2 NLRP3 DDAH2 EIF3H CCDC50 MTHFD2 SLC7A7 COMMD1 ARGLU1 FAM177A1 TNFSF13 TAX1BP3 RAB5A G0S2 TOB1 CD48 POLE4 ATP5MC3 PSMA5 TNFAIP2 DUSP23 RGS18 GLIPR2 FAM110A MED13L XPO1 SMCHD1 TRABD RPL6 PSMD7 CD14 TAPBP CANX GPX4 BATF3 SLC25A3 IL2RG EIF3A MXD1 ARL2 HIF1A IL10RA PFN1 COX8A CLIC4 MACC1 DCAF7 HSPA1A HMGA1 IREB2 ITPA SRGAP2C NADK FABP5 SSBP4 SQOR GPR157 CMIP APOL1 ARMC10 SERPINF1 NDRG2 SH2B3 SARAF TET2 FCER1A CAMK1D AKIRIN2 PXDC1 AMD1 RPL5 HSPA8 RAC1 ANXA7 PPDPF MAP3K2 CAB39 SEMA6B GCH1 C1QB CD83 FGD2 ENY2 PICALM TPM4 CWC25 FBLIM1 ARHGDIA CYBB CAP1 GRIPAP1 PSMA4 TPMT PHACTR4 ELF1 PRAM1 RPL39 NOP53 ARPC4 SEC62 EEF1D TACC1 OLR1 TSC22D3 AVPI1 EVI2B SH3BGRL3 NRP1 CRTAP AHNAK THBS1 ARAP1 PSMB8 YWHAB PRDX6 NUMB POLR2L MICAL3 HNRNPM SLFN11 RIN3 RPL27A HNRNPA3 BTG2 ZMIZ1 CNBP GLTP IL1R2 IER3 NFKBIZ RPS15A ADAR HNRNPA1 MEGF9 SLA TERF1 CD9 RNF130 GPRIN3 SSR1 GNB1 WDR11 PTPN6 VPS53 MIF4GD ARFGAP2 WAC TSPO TPM1 ATP1B3 CCT2 PRKAR1A PGAM1 COMMD8 RPS20 MAP3K8 RABAC1 YPEL5 SLAMF7 SRGAP2B TNFRSF1A DOCK2 RPS18 LY86 MKRN1 IL15 DEGS1 IFRD1 FCER1G CCDC85B LAMTOR1 HLA-DPA1 PDIA6 GBP1 HLA-B TFRC MORC4 CSTB TAGLN2 TUBA1A RPLP1 POLD4 NUDT3 MARCHF1 CTSD ARL6IP5 ANXA1 LGALS1 RPS2 YWHAH SERBP1 LILRA5 PHTF2 TENT5A IDS RPL18 DUOX2 EIF5A CD82 CCDC57 SCPEP1 APRT IQSEC1 SPINT2 LOC102724594 WARS1 RPL19 MARCKSL1 ARHGAP26 SPN CHST2 RNPEPL1 HIVEP1 ZNF385A JARID2 NIBAN1 IL4I1 BASP1 SRSF3 CST3 TUBA1B LAMP1 C3 LDLR ZEB2 CCT3 SOD2 ACAA1 EREG RB1 ORMDL2 CHMP4B LAMP2 BST2 DBNL SATB1 NDUFB5 ITGAL CD55 JUND CNDP2 RPL7A DOCK8 SUB1 RPL14 IRF9 SQSTM1 DPYD HIGD2A CCDC69 SEC61B VAMP8 POLR2E HDGF FMNL3 NAIP DYNLT1 CSF3R RFFL DUSP5 RGCC GDI2 DENND10 COPE RPL36A-HNRNPH2 FAM89B ANAPC16 TRIM69 THEMIS2 CNPY3 RPL7 PCSK7 TAF10 CYTH1 COX7A2L C5AR2 RALA ARL8B DDX21 EHBP1L1 UBE2D3 RPS5 GGNBP2 PGLS RPL24 N4BP2L1 LTA4H GK PNISR BIN1 ADGRE5 GATM TMA7 RPS14 PLAAT4 SPRED1 SRGAP1 SNAP29 GPAT3 PGK1 SELENOP EGR1 CPPED1 TMSB10 F13A1 NAMPT SH3BGRL ITPRIPL2 TTC3 KLF3 CAPZB ZNF385D ISG20L2 PPT1 IL6R LPCAT1 MARCKS MTCH1 RPL29 APOL3 PILRA FILIP1L MPHOSPH8 S100A10 CLEC12A TXN YIPF6 PTTG1IP ELOB TMEM176A GRK2 RPL10 ARL4C RPL35 DOCK5 KDM1B TOMM22 SDCCAG8 HNRNPD JAML PLAAT3 MXD3 DUSP6 SDHB MLX LTBR REX1BD TIMM8B SFMBT2 MCUB CCNY CCL2 CD74 DDX18 KCTD20 SYK RAB11A LAPTM4A CAST TMC6 GNG5 SWAP70 ADAP2 ESCO2 MS4A4A FAM120A RAPGEF1 FNIP2 HSPA9 MPEG1 B4GALT1 IL17RA GBP5 MGAT4A TIMP1 AKR1B1 HIPK3 RNF7 TLE4 COX5A GPR183 LTC4S ETF1 MSN SSR4 PLSCR1 RNASE6 PRKCB KLF4
Column: mmc6.xlsx-MPC_MarkerGenes_CKD_Kuppe-gene
Caption: After reclustering and annotation, we identified all major MPC populations (Figures 7A and S7B, **Table S5**)  Table S5. Human scRNA-seq dataSheet 1: scRNA-seq marker genes of sub-clustered renal mononuclear phagocytes in human chronic kidney disease from Kuppe et al. Sheet 2: scRNA-seq marker genes of cardiac immune cells in human heart failure from Rao et al. Sheet 3: scRNA-seq marker genes of cardiac mononuclear phagocytes in human heart failure from Rao et al. Sheet 4: Sex and age of patients from whom human samples were taken for the TMA

Genes (1837): COX14 SNRPN EIF1 PKIG DDX5 PSMA4 SOX18 ISG20 PTMA CSRP3 SPCS2 SRSF3 ATP6V1B2 S100A6 PSMC3 SAMD3 LTBP4 COX7C NR3C1 PTTG1 RHOH LMAN1 CCT8 FTL RPL7 RPS3A ANP32E SRSF9 CD63 ISCU TAGAP MB PFDN5 PTP4A2 BZW1 PPIA SELENOK SH3BGRL3 METTL9 CEP55 H3-3B RPS27A LY86 CCL3L3 DNAJB6 FGL2 PPM1G CCDC88A GPR183 SAMSN1 SON WAS GDI2 NFIC SEC14L1 EIF3A GZMA RSU1 CFL1 UGP2 TMED9 UTRN SOCS3 ACTG1 CYCS CKLF RPL7A PSME2 APOLD1 USP1 YEATS4 GABARAP FERMT2 HNRNPA1 PSMA7 CTSW ATP6V0B IER2 VAMP2 PPFIBP1 HCLS1 TUBA1C ADRM1 RPS19 RAN TNNI3 DHRS7 NDUFA11 FCGR2B PSMD8 LAMTOR2 RPL37 GADD45B LIMS1 YWHAB DDAH2 SYNE1 RTRAF ATP6AP2 UQCRQ FOXP1 CFD CCND3 ORAI2 COX7B UBXN4 LSM6 POLR2J CCNL1 MRFAP1 CSF3R PCBP2 SYNGR2 HMOX1 PDCD4 SRSF4 SYTL3 ANAPC11 HSBP1 ALOX5AP NUP214 TNNT2 RGS19 RPS15A EZH2 PRMT1 UXT PTPN6 HOPX PIM1 COX8A CKAP2 MRPS6 QKI GGH ATP6V1F LRPAP1 UQCRC2 KLF9 TMEM14B RPS26 ARID4B SUPT4H1 TSC22D1 SEM1 CTSH TPX2 NDUFA1 OST4 PPP1R18 MGLL HSP90B1 PSMC5 CNTRL TMEM109 PCMTD1 FCGR2A DST MAP1B ACTA1 IRF1 CLIC1 A2M TCF4 HLA-E ANXA7 ELOC ATP5MC2 WTAP C19orf53 LGALS1 RPS7 VBP1 ATP5F1A NAMPT PIP4K2A SRGN FGR F8 RPL5 NDUFB8 PIK3R1 CALM3 CMC2 ILF2 HSD17B12 COX6A2 CMC1 TCEA1 SPARCL1 MPC1 DES EIF1AX TRAM1 PARVG CBX3 IDH2 ZFP36 BTG2 GIMAP4 C1orf162 CBX1 MT-ND4 PDIA6 FYN ATP2B1 EIF2S2 ICAM3 SF3B1 LTC4S RORA IFI27 TNFSF10 APOBEC3A DPY30 NDUFB10 RPL10 CTSC C12orf57 LHFPL6 CYBB CLTB RRBP1 PTTG1IP MS4A1 LTB HMGN1 SET ARPP19 AREG ZCRB1 PLAAT3 STOM ARGLU1 ANAPC16 RPS11 CARD16 ADGRL4 FGFBP2 UBE2D1 NHERF2 LYN CAP1 PAXX PSMB5 FPR1 CTSZ CD46 TUBA4A HSPA5 ZEB1 MDH2 RPL38 COX4I1 RPL11 IKZF1 HNRNPA2B1 CHMP4B GOLGB1 PHB1 IL7R HNRNPAB GNB1 ARF4 RPS15 MS4A7 MAOB SEC62 GPR34 IRAK3 DDX39A HSPA8 ARF1 PRKDC CRYAB NDUFS6 TMEM88 RPS2 CNBP PIK3IP1 CUTA SMCHD1 CISD2 EEF2 BCL11A SNX6 GPX1 HSPH1 CCDC167 HPGDS THBS1 VWA5A SNRPG CRIP1 SRP14 CD37 RPS3 TMED2 ACTC1 DNAJB1 TAF7 ANP32B MAF RPL39 EPHX1 SNRPC ID3 ZNF207 RPS4Y1 ZC3H13 DUSP23 BAX LSM4 RDX CCDC50 KRTCAP2 RPL8 MRC1 RSL24D1 CCN1 MXD1 AQP1 CHURC1 TNNT3 S100A8 ESD MAT2A RPL15 MRPL41 ATOX1 GLIPR2 HSPA1B JAML STX11 MT2A ATP5MF TXNDC17 PKM PSMA2 PLAAT4 H2AJ PARP1 NOP56 MYL3 ATP5MC3 HNRNPDL GLO1 SSR2 MSN RPL23A LST1 MT-ND5 SDF2L1 NDRG1 ETS2 TFDP1 CIB1 PILRA RTF1 RPL13 STK17A ANXA2 RHOB HVCN1 SRI ACTN4 S100A12 LAIR1 CLEC10A MANF FAU DDX17 EPB41L2 ABL2 SF1 CD59 SELL SLC25A3 MED4 CCDC124 PRDX2 MBNL1 C3AR1 EIF1B LMO4 TPP1 COX6B1 SSRP1 RBM17 NDUFA3 SERF2 PTPRB CD163 MORF4L1 ILK CDKN1A SLIRP SLC18A2 CHD4 CD14 IFI6 POLR1D S100A1 HPGD DPYSL2 ITGA6 RPS17 ALDOA WARS1 GPR171 RBM47 IFNGR2 AP2M1 SKA2 LAP3 UPP1 CD44 FCER1G CD36 IFT25 STK17B FOLR2 DNAJC9 C11orf58 PRKCH ARHGEF1 HNRNPK CD86 EIF3J PSMB8 SNX10 RPS27L NAA38 ELOB RB1 EPAS1 LY9 CAPNS1 CD74 TMSB4X LDB2 CCNH MT-ND4L RPS14 NDUFB7 SNRPE EIF3F LILRB3 ROMO1 IFI27L2 NOTCH4 MAP4 SSR4 PPT1 POLE4 ARPC2 RPS25 PPIB F13A1 HNRNPH1 TAPBP SMC3 H2AZ1 PTPN4 AIF1 TAF1D IFITM3 EVI2B VDAC1 TECR SRSF11 RAMP2 ATAD2 NKG7 MRPL33 HEXB PPP1CC GLRX HIGD2A PEBP1 ANKRD1 RPLP2 TOP2A GMNN MS4A4A CAV2 HLA-DQB1 TGFBR2 UBALD2 RPL18A CAVIN3 CYRIA RPL36 RPL19 HDAC1 RSRC2 AKAP9 TMEM123 UQCR11 RPL9 RAB5IF TCF25 HLA-DQA1 TRMT112 NDUFS7 FCGRT MKI67 SUN2 NCOR1 PNISR ADIRF CRIP2 CLEC12A DIAPH1 UQCC2 IGF2 SRRM1 GZMB ACTR2 CXCL12 VCAN PLS3 SELENOP TPM2 RPL41 CPM RHOA TRAPPC1 SF3B5 DCTN3 RPL3 LBR ARLN TKT VPS28 STK4 RPL36AL GNAS CD247 OCIAD1 RACK1 NUDT1 CAPG MRPL23 CXCL8 SERBP1 SKAP2 TCAP VDAC3 HBEGF NDUFB3 LRRFIP1 KLF3 CHCHD10 APOBEC3C SNRPB GNAI2 CSTB HLA-DMB CD79B MIF PAIP2 HSPA1A S100A11 IFITM2 PRDX5 RBBP4 SLC20A1 RPL21 C11orf96 DDX18 ITGA1 PDE4B COX17 ANXA6 LAMP1 XRCC6 AP2S1 CCT3 GATA2 CCL3 PHACTR1 BNIP3L FIBP CEMIP2 CSNK2B CIRBP NDUFS8 ELAVL1 HLA-DQA2 RASSF4 GZMK BRK1 CD2 DRAP1 DYNC1I2 IQGAP1 CENPW BST2 TMEM106C S1PR5 HLA-DRB1 KLF4 GTF3A ARPC5L SVIP SMS CDC42BPA CYB5R3 COX6A1 YBX1 ATP5MG MYCT1 NBL1 CXCR4 ACAP2 RPL22 GUK1 UBE2R2 KLRD1 ENY2 TUBB SPRY1 HELLS IRF2BP2 ARL2 BSG ISG15 PTBP1 RPS18 MDH1 LIMA1 GCA LYST HES1 DTYMK EMP1 HNRNPF RPL10A PLAC9 RALGPS2 CD55 KPNA2 SOD1 TNFAIP8 PDCD5 LAMTOR5 LUC7L3 TAX1BP1 CDC42SE1 SEC11A CYRIB REL NDUFA6 BMPR2 PTPN7 EIF3E ARL4A LAPTM4A MICOS10 GAS6 CFLAR MRPL51 RPS24 RAB7A JUNB ANXA5 PPP1R15A C5AR1 CD302 PLN IL13RA1 GSN VAMP5 ATP5MK HSP90AA1 GPX3 TES SP100 GOLIM4 FPR3 GMFG TMSB10 FDPS BUB3 ITGB1BP1 STAB1 PRC1 RPA3 RNH1 STXBP2 RGS13 COX6C ZFP36L1 BTN3A2 ABRACL BUD31 ATM PHACTR2 FIS1 PHPT1 ARL6IP5 ATP5F1D VMP1 SMC2 PTGES3 CKS2 NUCB1 MAGOH GNG7 LMNB1 RAP1B CD34 APP SELENOT PA2G4 FABP4 MSR1 PDLIM1 UQCRFS1 TAF15 BTG3 PFDN2 SWAP70 MORF4L2 HNMT PABPC1 DAB2 SDCBP CCDC85B PSMB9 DUSP6 MAFB RRM2 BTNL9 LGALS9 IGSF6 DAZAP1 RABAC1 ADAMTS1 PYCARD PDIA3 NEDD8 CLEC2B MTDH CLU PSMD14 HNRNPD POLR2K RPS20 DNMT1 CHMP2A MT-ND2 FEZ2 H1-10 HSPE1 TRAF3IP3 EIF3G VWF CPVL JPT1 YWHAQ RPS21 ZFP36L2 TIMP1 SDF4 PRKAR1A PSMB4 KRT10 RPL34 SERPINA1 MARCHF1 FOSB MOB1A EIF3L N4BP2L2 CD9 CFP ARHGAP18 DOK2 NUPR1 SRP9 NONO PCMT1 GINM1 CNPY3 NPC2 TMOD3 PFN1 SLA ATP6V0D1 C1orf21 MEA1 ITM2A PSAP SLC25A6 RSF1 ID2 VIM NPDC1 TBC1D10C NFATC2IP FCGR3A SCP2 MFGE8 RSRP1 PCNA JUN POLE3 SAP18 ATP6V1G1 SRSF1 DNAJC8 PRDM2 CDKN3 NASP RAC2 COX7A2 MCM3 RPL4 WIPF1 FYB1 SYAP1 RPS12 EEF1B2 GLIPR1 ANXA3 LBH EIF3I ICAM2 GNLY POLR2F PRF1 TCIM SUPT16H ITGB2 RPL30 SLC31A2 P4HB SIVA1 TNRC6B HNRNPC CTSB HIF1A VAPA RTN4 CKM CD3E ITM2B CALR IFITM1 RPS5 SEC61B ST13 TXNIP XRN2 BIN2 HERPUD1 DUT THRAP3 BCAM RGS10 LRRC25 EFHD2 GRB2 CAPZA1 SERPINB9 PLAUR H1-2 MT-ND3 NFIB MTUS1 TMA7 HLA-DPB1 ABI3 GARRE1 CTNNB1 SLC40A1 APLP2 DNAJC1 HLA-F SYF2 CENPX SF3B6 S100A9 KMT2E CEBPD TXNL4A ARHGAP29 MYO1F BAZ1B NUCLEOLIN CENPM RNF144B PAG1 CD52 LSM2 CASP1 NICOL1 SPON2 MT-CYB SLBP DDX6 COXFA4 MPC2 LILRA5 LIMD2 LAPTM5 CD151 FXYD6 PTMS ZEB2 TPI1 HMGN3 TPT1 DNAJA1 C1orf54 RFC1 RAB13 MRPL52 NUDC RNF13 MRPL57 PPM1K ECSCR HMGA1 SEPTIN7 VOPP1 GNG2 KLF6 ATP5PB ARF6 NLRP3 NDRG2 SPG21 CARHSP1 EIF4G2 CLTA RNF213 LEPROT DDT MTHFD2 IRF8 ILF3 NDUFAB1 TMEM147 PSME1 LSM5 RCSD1 CCT2 TMEM243 GAPDH PARK7 PLIN2 RNASE1 CCNI IGFBP4 UQCRH CEP78 SKP1 NDUFA12 HSPG2 MT-CO2 RAP1A PLTP NDUFB9 ZNHIT1 COX5B HSPB1 MRPL11 C1QC TJP1 GZMH RPL36A LDHA THEMIS2 APPL1 NFKBID BBX ATP5PO SSBP1 SERP1 GSTK1 RANBP1 MARCKS ERH CPPED1 SNRPD2 SPTBN1 JAM2 SUMO1 DLC1 RPS8 NFE2L2 IER5 NDUFS4 TERF2IP HNRNPU SELENOH NUCKS1 MIS18BP1 LAMTOR1 WDR83OS RPLP0 PPP2R5C NEDD9 G0S2 RAB10 ZNF706 PSMA3 CELF2 NUDT16 BANF1 PSMB6 CAPZB MYL6 IKZF3 SERPINB1 OS9 PRR13 RPL22L1 TTC3 CPA3 SRSF10 MS4A2 CLIC3 COXFA4L2 MACROH2A1 EIF3M TGFB1 IFNGR1 CTNNA1 RBMX TRIM38 BRI3 SRSF5 LPP AP1S2 RAB11A GPSM3 SPI1 CDK2AP2 NDUFC1 LTAP1 IL1B EEF1A1 KLRF1 CAMTA1 XRCC5 VDAC2 MAD2L2 TMBIM6 C19orf38 EGFL7 NDUFB2 EHD2 FLOT1 VKORC1 DSTN SPCS1 FCN1 CLK1 XAF1 CCL5 GIMAP7 LPAR6 DUSP1 PSMB1 ACP1 ESAM KDM6B H1-3 MAD2L1 BRD2 CBFB PODXL CKS1B TRIM56 MYCBP2 CST3 RPS4X POMP EMP3 TCEAL9 MYL9 CDK1 PRDX3 SLC38A1 OAZ1 APOD LSM3 WSB1 ZYX PPIG RPS16 NOP53 PCBP1 UBE2I SSR3 FKBP5 ELF1 CD8A RPL6 CDH5 ATP1A1 UBB SLC11A1 SGK1 VASP SEPTIN11 SMDT1 MLEC COX7A1 CNIH4 HLA-DRA DBI ADAM28 KPNB1 RUNX3 ATP5F1E NDUFV2 STAT3 BCAP29 YWHAH CTNNBL1 UBE2A FUS SARAF PSMG2 FKBP8 GRINA SHOC2 TMEM14C ARPC3 SP110 CLEC7A DAD1 JUND TPM3 CALM1 C1QB CCT7 TMEM59 GADD45GIP1 VPS29 RPL12 DRAM2 LIPA CD79A DHFR DCK BID ANP32A FKBP2 CD47 RALBP1 RBX1 TXN WAC CHCHD2 MCL1 CXCL3 FILIP1L PLEK RHEX IER3 BLVRB EMCN PSMB10 LYZ PGAM1 KLRB1 MYL2 HAVCR2 PSMB2 NINJ1 PNRC1 DYNLL1 EIF4A2 ADD1 TNNC1 TRIR SUB1 RBM3 RPS23 TMEM176B PRDM1 CYC1 PLP2 IFNG CD83 TMEM219 ATP5PD IFI30 PRMT2 RNF181 AKAP13 LYVE1 ASAH1 TPR TIMP3 EMB SMC1A UQCRC1 LDHB ATF3 SCAF11 RHOG BLOC1S1 PLPP3 OSTC RPL32 NUSAP1 FCER1A SPAG9 MARCO VSIR FXYD5 RECQL POLR2J3 TMEM165 CD3G TCEAL4 NR4A1 RNASEH2C ENO1 SLC25A4 SMC4 CLSPN PGLS UACA PTPRE RPL26 UBE2L3 TYMP VPS35 RGS2 APMAP PLSCR1 RBBP7 HNRNPA3 POLR2L RPL27A MT-CO1 RPL27 CHMP1B RBM8A TM4SF1 XBP1 RILPL2 CYBA COMT CHD1 NUDT21 CD81 UBE2C CDC42SE2 DYNLRB1 ARL4C NOL7 TAGLN2 GNPTAB S1PR1 DEK RBP7 ARL6IP4 ITGB1 ACTR3 PDAP1 MYL12B TACC1 CSF1R ATP5ME CWC15 MIDN TLE5 CYTIP H2AX RNF130 RPL24 KIT CAPZA2 DDX24 EID1 CHD9 CALCOCO2 COL6A2 CMTM6 GGTA1 PSMB3 BEX3 NDUFC2 TMEM154 CTSL MEF2C RPL14 SUMO2 SMAP2 MPHOSPH8 MFSD1 SERTAD1 NFKBIZ MYH9 UBE2D2 RGS5 SEPTIN6 CAVIN2 SSNA1 SSB HPRT1 HINT2 PSMD7 TGFBI PPP1R2 OSTF1 CD22 BIRC5 PTPN12 HMGN2 OGFRL1 SH3GLB1 COPE BASP1 RPS10 VAMP8 CYSTM1 LYAR FABP3 TPM1 RNASET2 UBL5 RPS13 CMPK1 PCSK7 IL6ST PSMD4 LEPROTL1 PAPOLA NDUFAF3 EBP UBA52 LITAF BTG1 LILRB2 ARRB2 NKTR CALM2 TMEM167A CNOT6L CCL4L2 PRELID1 CRTAP POU2F2 PIN1 ARPC4 CSDE1 IGFBP2 NAP1L1 HSP90AB1 S100A13 NDUFB11 ENG NDUFA2 RPL35 PPIF RNPS1 TSPO RAD23A RESF1 KHDRBS1 GZMM TMEM160 CENPF HMGB2 ETFB JMJD1C RTF2 SMIM14 EREG NR4A2 SKIL PDCD6 CORO1A RBM39 MGAT1 C1QA ZWINT TYMS ANKRD12 CD99 DDX21 CLIC4 NDUFB6 DDX46 FOXN3 ATP5IF1 RPS9 HSPD1 COTL1 NUCB2 STX7 TACC3 TMEM204 CTSG GPR65 MBP DCXR NCF2 RNASE6 RBM25 SRSF7 TALDO1 MPEG1 BIRC3 EIF5A RPL28 SERPING1 ZFAND5 CREM TMEM50A CD69 S100A4 SNU13 LSP1 RPL35A ATP5MJ ACSL1 H4C3 KIF20B SELENOW ACAP1 RTN3 PMAIP1 C12orf75 GSTO1 PPDPF MYL12A CD53 SBDS MT-ATP6 PRDX6 RALY RBPJ TLN1 KDELR2 ZRANB2 TNFRSF1B MGP RGS18 CDC42 RCN1 MCM7 BANK1 DNAJC15 CAV1 KNL1 GTF2A2 RAB31 YWHAZ ARPC1B FAM107A PTGER4 CYB5A EMC4 SNX3 CCR7 LGMN CCT5 NUTF2 UBXN1 ARID5B EEF1D AHNAK ATP6V0E1 NENF SEC61G TCL1A IGFBP7 SNX2 NRP1 HADHA CLTC AAK1 HSD17B11 GSTP1 NCOR2 GHITM CLEC4E PRPF38B RPL37A CD3D S100A10 MT-CO3 EIF3D HNRNPR CALHM6 RPL13A CXCL2 CLEC14A MS4A6A TMBIM4 APRT MRPL20 CXCL16 IFI16 YWHAE TGM2 AKNA GYPC CSNK1A1 MAPRE1 CCT6A ENSA RPS28 EIF4A3 PPA1 PALMD GNB2 TNFSF13B DAZAP2 RSL1D1 NDUFB1 CNN3 FABP5 ZNF331 LCP1 CD48 SNRPF ETS1 TOB1 TYROBP SNRPD1 SERPINH1 MCUB CST7 H3-3A ADGRE5 ARHGDIA ARRDC3 NDUFB5 HCK RPL17 VMA21 GPBP1 COL4A1 ACTB SYNE2 LAMTOR4 SERINC1 PGK1 EDF1 ADGRG1 SELENOF PTPRC CD24 COPS9 STMP1 HNRNPH3 PDK4 SDHD CD164 PRKCB SF3B2 RAB2A GRN MYADM SLC2A3 RPL31 CHMP5 SNRPD3 GOLGA4 TMPO CANX NDUFS5 RHOC MTPN ADAP2 SERINC3 SPN SOX4 PSIP1 GABARAPL2 HCST IRS2 HLA-A TNFAIP3 ASPM RNF149 SLC25A37 CDC37 SLC25A5 DDIT4 CBX5 HNRNPM GPX4 NCF4 SH3BGRL HLA-DMA KIF5B CD8B CREG1 NFKBIA MGST2 TSPYL2 EIF4B AURKAIP1 PLPP1 SPCS3 NACA ARHGDIB ZC3HAV1 PNN GTSE1 SPARC SUMO3 RBMS1 BRCA2 VSIG4 CEBPB AGTRAP CD93 PLAC8 SELENOM RAB1A TPSAB1 MAZ CLEC2D HNRNPA0 H2AZ2 SAMHD1 HDC RPSA UQCR10 YBX3 TNFAIP2 FLT1 B2M GLUL FRMD4B EIF4E FKBP11 GNG11 RRM1 FOS TSC22D3 ADGRF5 SFPQ METAP2 CITED2 ATP5MC1 ARL6IP1 SUZ12 TMEM258 CHCHD7 BBLN YPEL5 SQSTM1 JAK1 EVL EMP2 UBE2B RAD21 TBXAS1 SELENOS MGST3 LCK DDX3X COPS6 CTSD CALD1 BTF3 NSD3 NDUFA5 KLF2 TINAGL1 RPLP1 EIF3K SLC7A7 NDUFA13 CEP57 EIF5 RHEB RBIS CENPK CLDN5 STMN1 TPM4 INTS6 AURKB KYNU HLA-C ATP5F1C S100A16 MT-ND1 TPSB2 ANKRD36C DUSP2 LSM7 ERP29 HMGB1 PABPN1 TRA2B UCP2 TUBB4B PPIC STAU1 FKBP1A ATG3 FMO2 MEF2A RAC1 CACYBP TUBA1A CD7 TK1 ITGAX RPL23 ATP5PF PPP1R14A PRRC2C ATP5F1B CD68 RPN1 MZT2A LY6E MRPL34 SAT1 LTA4H BCL2A1 CALCRL UQCRB MNDA IL32 EIF3H EIF4EBP1 FOSL2 ID1 CAVIN1 SFT2D1 FNBP1 APOBEC3G RNASEH2B FLNA PYURF IGFBP5 COX5A IL2RG INSIG1 RGS1 AP3S1 LGALS3 LMNA TNFRSF13C PPP1CA UBC ZBTB20 GNG5 ARPC5 NSRP1 SLC43A2 MTCH1 UBE2N KTN1 HYAL2 NHP2 NPM1 EIF2S3 SLC14A1 PCNP RPL18 RPS27 RAB5C ATRX IL33R RIPOR2 CAST IDI1 JCHAIN HLA-B NES PSMA1 RGCC RPS29 SOD2 FCER2 CSTA NOP10 MZT2B ATP1B3 WASF2 PRDX1 EZR SRRM2 EGR1 KCTD12 RPL39L PECAM1 COX20 EIF1AY LY96 CTSS TUBA1B SRSF2 RPS6 PYHIN1 HLA-DPA1 PPP1CB KIF22 EIF5B AKR1C3 VPREB3 COMMD6 PCLAF DYNC1LI2 RPL29 UBE2S CHST12 ARHGAP30 OAZ2 FCMR FTH1 SYPL1 NDUFB4 ATRAID TPRKB CCL4 ITSN2 WDR1 HINT1 SOCS1 FAM111A NFIA ANXA1 PPP1R12A RPN2 CAPN2 HP1BP3
Column: mmc6.xlsx-Immunecell_MarkerGenes_HF_Rao-gene

Paper: PMC9992450 (part 1 of 2)
